Paper: PMC4444850
Source: Rummagene, which extracts columns of genes from supplementary tables. Genes are given as human symbols even where the study used another organism, and not in the table's order.

Column: srep10437-s1.doc-3-Target_genes
Caption: Supplementary Information
Genes (9): ANO3, CCNE1, CD80, FGF2, PISD, PLAG1, PLSCR4, UBE2Q1, UNC80
